Paper: PMC11272128
Gene lists read by software from the paper's tables and supplementary files (Rummagene). Names were converted to human gene symbols, whatever the organism studied; row order is not kept.

Column: aging-16-205994-s002.pdf-1-Gene
Genes (30): ACTA1, ACTA2, CAV1, CCL2, CD44, CDH1, CDH11, CDH2, CDKN1A, CDKN2A, CLDN1, COL1A1, COL3A1, COL4A1, CTHRC1, EPCAM, FN1, GAPDH, KRT17, KRT18, KRT5, KRT8, LAMB1, MUC1, OCLN, PPIA, SERPINE1, SFTPC, TIMP1, VIM
